Paper: PMC5896562 (part 33 of 67)
Gene lists read by software from the paper's tables and supplementary files (Rummagene). Names were converted to human gene symbols, whatever the organism studied; row order is not kept.

Column: NIHMS882515-supplement-Supp_Table_4.xlsx-GSEA_Genesets_Analyzed-COX7A2
Caption: to annotate differentially enriched biological pathways (Fig. 2b, c, Extended Data Fig. 4, and **Supplementary Table 4a–f**)
Genes (1044): A2M, ABAT, ABCB9, ABCC10, ABCC5, ABHD12, ABHD14A, ABHD17A, ABI1, ABL1, ABRACL, ACAN, ACAT1, ACKR3, ACP2, ACTN1, ACTR2, ACVR1, ADA2, ADAM9, ADAMTSL1, ADCY9, ADGRB2, ADORA2B, ADRB2, AEBP1, AGBL5, AGGF1, AGL, AGO2, AGPAT1, AHNAK2, AKAP1, AKAP12, AKNA, AKR1B1, AKT1, AKT2, ALAS1, ALDH3A1, ALDH7A1, ALDOC, ALS2, AMDHD2, AMOTL1, ANKRD13A, ANKZF1, ANXA2, ANXA5, AP3D1, APBA1, APOBEC3G, APOD, APP, APTX, ARAP2, ARC, ARHGAP15, ARHGEF11, ARHGEF2, ARID5B, ARK2N, ARL4D, ART3, ASF1B, ASNS, ATF2, ATF7IP, ATOX1, ATP13A3, ATP1A1, ATP1B3, ATP2C1, ATP5F1B, ATP5F1C, ATP5PF, ATP6V0D1, ATP6V1B2, ATP6V1E2, AURKA, B4GALNT3, B9D1, BAALC, BAG3, BANF1, BATF3, BCKDHB, BCL10, BCL2, BCR, BEND5, BEST1, BET1L, BEX1, BHLHE40, BHLHE41, BIRC5, BLOC1S6, BMI1, BMP1, BMP2, BMPR2, BNIP1, BNIP3, BPHL, BRF2, BRI3BP, BTG1, BTG2, BUB1, BUB1B, C1D, C2, CA2, CA8, CACNB2, CALCOCO1, CALD1, CAMKK2, CAPG, CAPNS1, CARD10, CARD19, CASP3, CASP8, CAT, CBLL1, CBS, CCDC28A, CCDC32, CCDC6, CCN1, CCNC, CCNF, CCNG2, CCNK, CCPG1, CCS, CD22, CD47, CD59, CD68, CDC23, CDC42BPA, CDC6, CDH11, CDH13, CDK1, CDK2, CDK6, CDKL1, CDKN1A, CDS1, CDT1, CEBPB, CENPA, CENPE, CENPV, CENPW, CEP55, CEP57, CEP57L1, CETN2, CFAP263, CHAC1, CHRM1, CHST3, CHURC1, CIART, CINP, CIRSR, CITED2, CLCN3, CLEC2D, CLIP1, CLIP4, CLN5, CLNS1A, CLPB, CLTA, CMPK2, CMTM6, CNBP, CNN3, CNOT8, COA1, COA5, COL11A1, COL2A1, COPB1, CORO1C, COX15, COX7C, CPOX, CPSF2, CREM, CRIM1, CSNK1D, CSRP1, CTBS, CTH, CTNNBIP1, CTNS, CTSA, CUX1, CWF19L2, CX3CL1, CXCR4, CYB5B, CYB5R3, CYFIP2, CYP1B1, DAG1, DAP, DAP3, DAPK3, DAXX, DAZAP1, DCTN5, DDX18, DDX39A, DDX56, DEK, DEPDC1, DEPDC7, DFFA, DGKD, DHODH, DHRS2, DHRS7, DHX38, DIAPH3, DIXDC1, DLAT, DLC1, DLGAP5, DLST, DMC1, DMD, DNER, DNM1, DOCK1, DOK3, DOK4, DOLPP1, DONSON, DOP1A, DPM3, DROSHA, DSCAM, DSCC1, DSN1, DST, DSTN, DUSP1, DUSP10, DUSP5, DUSP6, DYNC1H1, DYNC1LI2, DYRK2, E2F8, EBP, ECE1, EDEM2, EDRF1, EEF2K, EFR3B, EGFL7, EGR1, EIF2B1, EIF3L, EIF4EBP1, EIF4G3, EIF4H, ELAC1, ELL2, ELMO1, ELOC, ELOVL1, EMC1, EMD, EMG1, ENC1, ENO2, ENO3, ENPP1, ENPP4, ENSA, EP300, EPHB2, EPHX1, EPHX4, EPS8, ERC1, ERCC4, ERCC6, ERCC8, ERF, ERV3-1, ETFA, ETNK2, ETS1, EVI5L, EVPL, EXO1, EXOC8, EXOSC1, FABP6, FADS3, FAM110C, FAM120A, FANCA, FANCC, FBLIM1, FBXL8, FDFT1, FEM1B, FEN1, FERMT1, FGF13, FGF2, FGFR4, FHOD3, FLOT1, FLRT3, FLVCR2, FN1, FOSB, FRS3, FTH1, FUT8, FXR1, FYB1, FZD1, FZD5, GADD45B, GADD45G, GALNT6, GALNT7, GAR1, GBP1, GCH1, GCLC, GCLM, GCSH, GGCX, GINS2, GIPC1, GJA1, GMFG, GMPR, GMPS, GNA11, GNAI1, GNAI2, GNAQ, GNG11, GOLT1B, GP5, GPAA1, GPCPD1, GPD1L, GRAMD4, GRINA, GRK5, GSK3B, GSR, GTF2H1, GTF2H3, GTF2H4, GTF2H5, GXYLT1, H2AC7, H2AZ1, H2BC15, H2BC5, H3C12, H3C3, H4C2, HBD, HBEGF, HDAC5, HIBADH, HINT1, HIVEP1, HK1, HK2, HLA-C, HMG20B, HMGA1, HMGB2, HMGCS1, HMGN3, HMOX2, HNMT, HNRNPA2B1, HOMER1, HOOK2, HOXD10, HPRT1, HS3ST3B1, HSP90AA1, HSPA5, HSPD1, HYCC1, ICA1, ID1, IFIT1, IFNGR1, IFRD1, IGF2R, IGFBP4, IGFBP5, IL12A, IMMP2L, IRF7, IRF9, IRX3, ISCA1, ISG15, ITGA4, ITPR2, JAK1, JMY, KAT6A, KCTD5, KDELR1, KDM3A, KDM5B, KDSR, KEL, KIF11, KIF1B, KIF3C, KIF4A, KLF10, KLF4, KLF5, KLF6, KLHL25, KNTC1, KPTN, KRAS, KRTCAP2, KYAT1, LACTB, LAMB1, LANCL1, LAP3, LAPTM5, LARGE1, LATS2, LCAT, LDHB, LDLRAP1, LIF, LMNA, LMNB1, LMNB2, LNX2, LPCAT3, LPCAT4, LPIN1, LPL, LPXN, LRIG2, LRP10, LRP2, LST1, LTO1, LY6E, LYG1, LYSET, M6PR, MACC1, MAML2, MANBA, MAP1B, MAP2K3, MAP2K5, MAP3K1, MAP3K11, MAP3K12, MAP3K13, MAP4, MAPK1, MAPK11, MAPK14, MAPK3, MAPK8, MAPK8IP3, MAPKAP1, MAPRE1, MAPT, MARK2, MBNL1, MBTPS2, MCAM, MCM2, MCM4, MCM7, MDH2, MDK, MEAK7, MED1, MED13L, MED23, MED6, MEF2C, MEF2D, MEIS1, MFSD11, MGAT4A, MGP, MGST2, MID1, MIOS, MIX23, MKI67, MKNK1, MKNK2, MLLT3, MMP2, MNT, MPHOSPH6, MPHOSPH9, MPP3, MRPL17, MRPL3, MRPS14, MRPS26, MT1A, MT1X, MTHFD2, MTMR2, MTX2, MVB12A, MXD1, MXRA7, MXRA8, MYB, MYC, MYG1, NBL1, NBN, NCBP1, NCOA4, NCOR1, NCS1, NDE1, NDUFA10, NDUFA12, NDUFA6, NDUFC1, NDUFS3, NEDD9, NEK7, NELFE, NF2, NFAT5, NFE2L3, NFIX, NFKB2, NFKBIA, NFYC, NLE1, NOC3L, NOC4L, NOCT, NOD2, NOL3, NOP10, NOP58, NOTCH1, NPM2, NR1D2, NR1H3, NR2F2, NR3C1, NR4A2, NSD1, NSD2, NSL1, NT5E, NUDT5, NUP62, NUP85, NUTF2, OGFR, OPN3, OST4, OTUD6B, P2RX4, P4HA1, PAG1, PAK2, PAM, PAPOLA, PARP12, PAWR, PAXBP1, PCBP4, PCDH1, PCGF3, PCLAF, PCNA, PCYOX1L, PDE4DIP, PDGFC, PDHA1, PDIA4, PDK2, PDK4, PEA15, PEX1, PEX10, PEX14, PEX16, PEX19, PFKM, PFKP, PGAP4, PGK1, PHACTR4, PHC2, PHF13, PICALM, PIGC, PIK3C3, PIK3CB, PIK3R1, PIM1, PIM2, PIP4K2C, PIR, PJA2, PLAAT4, PLCB1, PLD2, PLD3, PLEKHA2, PLEKHF1, PLEKHF2, PLEKHM1, PLP2, PLSCR1, PLXNB2, PMAIP1, PML, PMP22, PNO1, PNRC1, POLA1, POLA2, POLD3, POLR1D, POLR2B, POLR2L, POLR3G, PPARA, PPARD, PPARGC1B, PPDPF, PPFIA4, PPP1R14B, PPP1R2, PPP2CA, PPP2R1B, PPP2R2A, PPP2R5D, PPP3CA, PRC1, PREP, PRKACB, PRKAR1A, PRKAR2B, PRKCA, PRKCI, PRKCZ, PROS1, PRPF19, PRPF40A, PSAP, PSAT1, PSIP1, PSMA1, PSMA3, PSMB1, PSMB2, PSMB3, PSMC3, PSMD2, PSMD6, PSMD9, PSME2, PSPH, PTK2, PTK2B, PTK7, PTMA, PTPA, PTPRE, PUM1, PXDN, PYCR1, PYROXD1, QDPR, QKI, QSER1, RAB21, RAB22A, RAB27A, RAB32, RAB33A, RAB38, RABIF, RAD51, RAD52, RALA, RALBP1, RANBP2, RANGAP1, RARA, RASGRP3, RASSF7, RB1, RBBP5, RBBP8, RBM3, RBM42, RCC1, RECQL5, REEP6, RERG, RETREG1, RFC4, RFC5, RGS10, RGS19, RHOA, RHOT2, RIPPLY3, RIT1, RNASEH2A, RND3, RNF149, RNF182, RNF24, RNF41, RNFT2, ROR1, RPA1, RPA2, RPA4, RPAP3, RPL18A, RPL23, RPL24, RPL3, RPL31, RPL36A, RPL37, RPL41, RPL7A, RPLP0, RPP30, RPS15A, RPS2, RPS23, RPS24, RPS27A, RPS28, RPS3, RPS6KA4, RPS6KA5, RPS7, RRAGD, RRM2, RRP1, RSF1, RTKN, RUFY1, RUVBL2, RWDD2B, S100A13, S100A4, SAC3D1, SACK1H, SAE1, SAMHD1, SANBR, SAR1A, SASS6, SAT1, SC5D, SCARA3, SCLT1, SCO2, SCYL2, SDHB, SEC11C, SEMA3A, SERINC3, SERPINB8, SERPINF1, SETD2, SF1, SFPQ, SH3BGRL2, SH3GL1, SHC1, SHMT1, SIAH2, SIRT1, SKAP2, SKIL, SKP2, SLC16A3, SLC16A4, SLC17A5, SLC1A1, SLC20A1, SLC25A3, SLC25A33, SLC25A5, SLC26A4, SLC2A3, SLC38A10, SLC38A2, SLC38A3, SLC43A1, SLC44A2, SLC52A2, SLC5A9, SLC7A8, SLC8A3, SLC9A1, SLC9A8, SLF1, SLPI, SLTM, SMC1A, SMC2, SMG7, SMIM13, SNAP25, SNAP29, SNAPC2, SNCAIP, SNRK, SNRNP25, SNRPF, SNW1, SNX1, SNX14, SNX17, SOBP, SOCS3, SOD1, SOD2, SOD3, SORBS2, SORL1, SORT1, SOS1, SOX4, SOX8, SP1, SPACA9, SPARC, SPINT1, SPTAN1, SRD5A1, SRPK1, SRPRA, SRPX, SRSF2, SSR4, SSRP1, STAM, STAT5B, STAT6, STEAP1, STIP1, STOM, STRADA, STRBP, SUGT1, SULF2, SUPT16H, SUPT4H1, SURF1, SYNM, SYNRG, SYT11, TAF9B, TAOK3, TAPBPL, TARBP2, TAS2R14, TASOR2, TBX2, TCAF1, TCEA1, TCN1, TCP11L1, TENT5A, TET2, TFAM, TFDP1, TFRC, TGFA, TGFB3, TGFBRAP1, THRAP3, TIA1, TICAM1, TIGD5, TIMM23, TIPRL, TK2, TLR2, TM4SF1, TMED2, TMEM131L, TMEM248, TMPO, TMT1B, TMTC1, TMX1, TNC, TNFAIP6, TNFRSF1A, TNFRSF25, TNFSF10, TNFSF12, TNIP1, TNNI3, TNS1, TNS3, TOB1, TOM1L1, TOP2A, TOP2B, TOR1A, TP53, TP53I3, TPD52, TPD52L1, TPP1, TPPP, TRADD, TRAF1, TRAFD1, TRAK1, TRAM1, TRAPPC10, TRIAP1, TRIB2, TRIM16, TRIM23, TRIP11, TRIP13, TRMT2A, TRNAU1AP, TROAP, TRPC1, TRPC4AP, TRPS1, TSPAN6, TUBA1A, TUBB6, TULP3, TULP4, TXNIP, TXNL1, TYR, UAP1, UBA52, UBB, UBE2C, UBE2K, UBE2N, UBE2Q1, UBE2R2, UBE2V2, UBTF, UFSP2, UGP2, UGT8, ULBP2, UPF1, UPF2, UPF3B, UQCRQ, USP18, USP33, USP5, UXS1, VAPA, VBP1, VCP, VDR, VEGFA, VIM, VWA5A, VWF, WARS1, WASF1, WDR36, WDR70, WDR74, WNK1, WNT3, WRNIP1, XPNPEP1, XPO1, YKT6, YWHAH, YWHAZ, ZBED3, ZBTB5, ZC3H12C, ZDHHC13, ZFP2, ZFP36, ZNF143, ZNF18, ZNF207, ZNF24, ZNF264, ZNF281, ZNF350, ZNF367, ZNF440, ZNF503, ZNF518A, ZNF672, ZNF738, ZNF862, ZW10, ZWINT, ZYX

Column: NIHMS882515-supplement-Supp_Table_4.xlsx-GSEA_Genesets_Analyzed-PCK2
Caption: to annotate differentially enriched biological pathways (Fig. 2b, c, Extended Data Fig. 4, and **Supplementary Table 4a–f**)
Genes (1024): ABCA3, ABCB8, ABCB9, ABCC1, ABCE1, ABCF3, ABHD8, ABI1, ACKR3, ACLY, ACOT13, ACOX1, ACP1, ACSL3, ACTR1B, ACVR1B, ACVR2A, ACY1, ADA, ADAM10, ADAM19, ADAMTS4, ADAMTSL3, ADCY7, ADCY9, ADD1, ADD3, ADGRB3, ADM, ADSS1, AFAP1, AGTPBP1, AHCY, AIMP1, AK1, ALX3, AMD1, AMOT, AMPD3, ANAPC10, ANAPC4, ANGPT1, ANGPTL2, ANO8, ANP32A, ANP32E, ANXA1, ANXA4, ANXA5, AP2B1, AP2S1, AP3B1, AP3M1, APBA1, APBB1, API5, APLN, APLP2, APOD, APRT, ARF3, ARFRP1, ARHGAP15, ARHGAP21, ARHGAP27, ARHGDIA, ARHGDIB, ARHGEF17, ARID5B, ARL4D, ARLN, ARNT2, ARPC1A, ARPC1B, ASNS, ATF7IP, ATG12, ATL2, ATM, ATP2C1, ATP5F1B, ATP5MF, ATP5PO, ATP6AP2, ATP6V0A1, ATP6V1F, ATP6V1G1, AURKA, AUTS2, B3GAT3, B4GALT5, BAALC, BACE1, BAD, BAIAP2, BATF3, BAZ2B, BBLN, BBX, BCAT2, BCKDHA, BCKDHB, BCL6, BEST1, BEX3, BHLHE40, BIRC5, BLOC1S1, BMPR1B, BNIP2, BRCA1, BRD7, BRME1, BRSK1, BTG1, BTG2, BUB3, BUD31, C1QBP, C2, C2CD2L, C5orf34, C9orf78, CA12, CACNB3, CALML4, CAMSAP1, CAND1, CANX, CAP2, CARD10, CARHSP1, CARM1, CASC3, CASP2, CASP4, CASP6, CASP9, CAVIN1, CBL, CBLB, CCDC163, CCDC88A, CCND1, CCNE2, CCNI, CCNL1, CCT5, CD55, CD58, CD74, CD82, CDAN1, CDC23, CDC26, CDC42EP3, CDC42SE2, CDC45, CDH13, CDK1, CDK18, CDK5, CDK6, CDK7, CDS2, CENPI, CENPN, CEP170, CEP295, CEP68, CES2, CFAP20, CHEK1, CHML, CHMP1A, CHRM3, CHST2, CHST3, CHST7, CIAO1, CITED2, CKS2, CLDN14, CLN6, CMAS, CMC4, COCH, COG2, COG7, COL4A5, COL4A6, COL6A1, COPB2, COPS7B, COQ3, COX15, COX16, COX18, COX6C, COX7B, CPSF7, CPT2, CREB3L2, CREBBP, CREBZF, CRIP1, CRK, CRLS1, CRY1, CRYM, CS, CSAD, CSF1, CSNK1G2, CSNK2A1, CSTF2T, CSTF3, CTCF, CTNNA1, CTSC, CTSD, CTSV, CTTN, CUEDC2, CUL1, CXADR, CXCR4, CYB561D2, CYP20A1, CYP2J2, CYP51A1, DAB2, DCLK2, DDT, DDX21, DDX52, DEPDC1, DET1, DFFA, DFFB, DGLUCY, DHCR7, DHRS2, DHX57, DLGAP5, DLST, DMAC2, DMRTA1, DNAI3, DNAJC2, DNAJC7, DNTTIP2, DOCK5, DOLPP1, DPM2, DPYSL2, DUSP1, DUSP5, DYNC1I1, DYNLT2B, E2F1, E2F2, E2F7, EAF2, ECE1, ECT2, EEA1, EEF1A1, EEF1D, EFNB1, EHD4, EIF4G2, EIF4H, EIF5A, ELOB, ELOC, ELOVL6, EMC10, EMP1, EMP3, ENG, ENGASE, EP300, EPB41L4B, EPG5, EPHX2, EPS15, ERCC3, ERCC6, ERRFI1, ETFDH, ETV1, EWSR1, EZH1, FABP7, FADD, FADS2, FAM162A, FAM229B, FAM86B1, FANCG, FARP1, FBLN1, FBN1, FBXL5, FBXO25, FBXO4, FDFT1, FGFR1OP2, FKBP10, FKBP1B, FKBP7, FKBP9, FLNA, FOSB, FOXP2, FRMD5, FRY, FUT4, FUT9, FYB1, FYN, FZR1, G3BP2, GADD45A, GAMT, GART, GBE1, GBP1, GCAT, GCLC, GCN1, GEM, GFRA3, GJA1, GKAP1, GLA, GLE1, GLG1, GMPR, GNAI1, GNE, GNL3, GOLGA5, GOSR2, GPD2, GRAMD2B, GRB2, GREB1, GRIK2, GSK3A, GSTM2, GSTZ1, GTF2H1, GTF2I, H1-4, H2BC1, H3C10, H3C6, H4C2, H4C5, HAUS2, HDAC6, HEATR3, HEBP2, HECA, HECTD2, HERC6, HES1, HEXIM1, HIBCH, HIVEP2, HK1, HLA-E, HMG20B, HMGN4, HNRNPA1, HOMER1, HS3ST3B1, HSDL2, HSPA14, HSPA5, HSPBP1, HSPE1, ICA1, ICAM1, IFFO2, IFI16, IFI30, IKBKG, IL12RB2, IL27RA, IL6ST, IL7R, ILF3, INAVA, INSIG1, IQSEC1, IRF7, IRX3, ISG15, ISY1, ITGA6, ITGAV, ITGB1, ITGB1BP1, JAG1, JAK2, JCAD, JMJD1C, JMY, JUN, JUNB, KCNS3, KCTD3, KDELR2, KDELR3, KDM3A, KEL, KHDRBS1, KIAA0930, KIAA1217, KIF4A, KIFC1, KLF5, KLF6, KLF9, KLHL28, KPNA2, KPNB1, KRT18, LACTB2, LAMB1, LAMC1, LAPTM5, LATS1, LDHA, LIPA, LMAN1, LMNB1, LMO4, LOX, LOXL2, LPAR1, LPL, LPP, LRP3, LRP5, LRRC49, LRRN1, LST1, LYN, LYPLAL1, MAD2L1, MAMDC2, MAN2A1, MAN2C1, MAP2K3, MAP3K11, MAP3K12, MAP3K13, MAP3K15, MAP3K9, MAPK1, MAPK11, MAPK13, MAPK8, MARCKSL1, MAST2, MAT2B, MATN1, MATN2, MCCC1, MCM10, MCM2, MCM3, MCM5, MCM6, MCOLN3, MCTP1, MDK, MDM2, MDM4, MDN1, ME2, ME3, MED18, MEF2C, METTL1, MFAP1, MGAT1, MIF, MINPP1, MKI67, MLLT11, MMD, MMP11, MMP2, MMUT, MNAT1, MNS1, MOGS, MORC3, MORC4, MPHOSPH8, MPHOSPH9, MPPED2, MRPL19, MRPL3, MRPL50, MRPL53, MRPS22, MSH6, MSI2, MSRA, MT1G, MTERF4, MTMR2, MTMR3, MUTYH, MVD, MXD1, MYB, MYBL1, MYCBP2, MYL12A, MYO10, MYO1C, MYOM1, N4BP2L1, NAB1, NAGLU, NAMPT, NANS, NAP1L2, NAPRT, NAV2, NBN, NCAM1, NCAPH, NCBP2, NCK2, NCOA6, NCOR2, NDRG2, NDUFA10, NDUFA11, NDUFA13, NDUFA5, NDUFB5, NDUFC2, NDUFS1, NECAB3, NECTIN2, NEDD4L, NF1, NFATC2, NFRKB, NGFR, NIBAN1, NID2, NIPSNAP3B, NLRX1, NME4, NOG, NOTCH1, NPNT, NQO2, NR3C2, NR4A2, NRAS, NRCAM, NRIP1, NSD1, NSDHL, NUDT2, NUF2, NUMA1, NUMB, NUP133, NUP37, NUP58, NUP98, NUTF2, OAS1, OAZ1, OAZ2, OBSL1, OCLN, ODC1, ODF2, OGT, OPLAH, OSER1, OTUD4, P3H1, PAIP2, PAK3, PAM, PAWR, PC, PCBP4, PCCB, PCDH1, PCOLCE, PDE4B, PDE6B, PDGFA, PDK3, PDPK1, PDPR, PDZD11, PEA15, PELI2, PERP, PEX16, PFKP, PGK1, PGM2, PGM2L1, PGRMC2, PIAS2, PIBF1, PIGQ, PINK1, PITPNA, PITPNB, PKD2, PKP4, PLAG1, PLAUR, PLCB1, PLEK2, PLEKHF2, PLK2, PMAIP1, PNMA1, PNP, POGLUT1, POGZ, POLA1, POLG2, POLR1E, POLR2A, POLR2H, POLR2J2, POLR3B, POLR3K, POLRMT, POU6F1, PPA1, PPIA, PPIC, PPIF, PPP1CC, PPP1R10, PPP1R12B, PPP1R14A, PPP1R15A, PPP1R3F, PPP2R1A, PPP2R2C, PPP2R5A, PPP2R5D, PPP2R5E, PPP3CB, PRIM1, PRKAR1B, PRKCE, PRPF18, PRPS1, PSAT1, PSEN1, PSEN2, PSMA2, PSMA3, PSMA4, PSMB2, PSMB4, PSMD10, PSMD3, PSMG2, PTCH1, PTGDS, PTN, PTOV1, PTP4A3, PTPN1, PTTG1, PVR, PXYLP1, PYGM, PYM1, QPRT, RAB27A, RAB3A, RAB3B, RAB5A, RAD50, RAD51AP1, RAF1, RANGAP1, RAPGEFL1, RARRES2, RAVER1, RBBP8, RBFOX2, RBM3, RBM41, RBM43, RCC1, RCHY1, RCL1, RCN2, RCN3, RDX, RECK, REEP1, REPIN1, RETSAT, RFC5, RFLNB, RGS2, RHOB, RIOK3, RIPK1, RNASE4, RNASEH2B, RNF103, RNF11, RNF144B, RNF213, RNF38, RNFT1, ROMO1, RPA2, RPA3, RPL10, RPL13A, RPL15, RPL18, RPL28, RPL7, RPLP0, RPS14, RPS16, RPS18, RPS24, RPS25, RPS3, RPS6, RPS6KA1, RPS6KA3, RPS6KB1, RRM2, RRM2B, RRP9, RSKR, RSL1D1, RTEL1, RTKN, RUVBL1, RUVBL2, S100A10, S100A4, SACK1D, SACK1G, SAP30L, SCARB2, SCD, SCHIP1, SCIN, SCNM1, SCNN1D, SDF2, SDHAF3, SEC11A, SEC14L2, SEC23B, SEC31A, SEC62, SEMA3C, SEMA3E, SENP2, SERGEF, SERP1, SERTAD2, SETD7, SETDB1, SF3B4, SFI1, SFMBT1, SGCB, SGO2, SH3GLB2, SH3PXD2A, SHMT2, SIK1, SIK2, SIK3, SIRT3, SKIC2, SKP1, SLC12A2, SLC16A2, SLC1A1, SLC1A4, SLC25A1, SLC25A20, SLC26A11, SLC27A5, SLC30A6, SLC35B1, SLC39A8, SLC40A1, SLC43A1, SLC6A8, SLC75A1, SLC7A11, SLC7A8, SLC9A1, SLC9A7, SLCO4A1, SMAD3, SMARCC1, SMC2, SMOC1, SMOX, SMPD4, SMS, SNAP23, SNAP25, SNAPC4, SND1, SNF8, SNRNP70, SNRPA1, SNRPB2, SNTA1, SOD3, SORD, SORL1, SORT1, SOS1, SOX4, SP1, SP100, SPAG5, SPATA33, SPATS2, SPOCK1, SPRED2, SPTLC1, SQSTM1, SRPK2, SRSF12, SRSF3, SRSF7, SS18, SSR2, SSX2IP, ST6GALNAC2, STARD8, STAT1, STAT3, STAT5B, STK24, STRADA, STX12, STYXL1, SUB1, SUGP2, SUPV3L1, SUV39H2, SYN3, SYNM, SYNRG, SYT11, SYTL4, TACC1, TAF1A, TAF4B, TAL2, TALDO1, TAOK1, TAP1, TAS2R13, TAS2R14, TBXAS1, TCF7L1, TCIRG1, TCN2, TDRD7, TGFBR1, TGM4, TGS1, THBS1, THUMPD1, TIMM17A, TIMM44, TIMM8A, TJP1, TK2, TLCD2, TLE1, TLE3, TLE6, TMBIM1, TMBIM6, TMCC3, TMEM168, TMEM177, TMEM186, TMEM222, TMEM98, TNFAIP6, TNFRSF1A, TNFRSF21, TNFSF12, TNIP1, TNK2, TNPO1, TNRC6B, TNS3, TOGARAM1, TOMM34, TOP2A, TP53RK, TP73, TPM2, TPPP, TPX2, TRIAP1, TRIB3, TRIM22, TRIM26, TRIM27, TRIM37, TRIO, TRIP11, TRIP13, TRNAU1AP, TRO, TSC1, TSC2, TSFM, TSKU, TSLIG3B, TSPYL2, TTC38, TTC7B, TTF2, TTLL11, TUBA1B, TUBA1C, TUBA8, TUBB4B, TUFM, TUG1, TWF1, TXN, TXNRD3, UBA7, UBB, UBE2B, UBE2N, UBE3C, UBXN7, UGGT2, ULK3, UPP1, URGCP, UROS, USP10, USP14, USP18, USP8, UTP25, VASH2, VCAN, VDAC3, VEGFA, VEGFB, VPS13A, VPS37D, WASF1, WASL, WDHD1, WDR18, WDR26, WDR6, XK, XRCC5, XYLT1, YTHDF2, YTHDF3, YWHAB, ZBTB14, ZEB1, ZER1, ZFAND1, ZFP3, ZIC1, ZIK1, ZMAT3, ZMYND8, ZNF12, ZNF140, ZNF148, ZNF185, ZNF217, ZNF22, ZNF286A, ZNF318, ZNF443, ZNF506, ZNF521, ZNF7, ZNF706, ZNF736, ZNF84, ZSCAN12, ZWILCH, ZYX

Column: NIHMS882515-supplement-Supp_Table_4.xlsx-GSEA_Genesets_Analyzed-MRPL42
Caption: to annotate differentially enriched biological pathways (Fig. 2b, c, Extended Data Fig. 4, and **Supplementary Table 4a–f**)
Genes (1019): AASS, ABCD3, ABHD2, ABR, ACAA2, ACLY, ACO2, ACOT7, ACP2, ACTG2, ACTL8, ACTR1B, ACVR1B, ADA, ADO, ADRB2, AFF1, AHNAK2, AHSA1, AIF1L, AKT1S1, ALDH1B1, ALDH6A1, ALG13, AMFR, AMMECR1, AMZ2, ANAPC13, ANKLE2, ANKRD13A, ANKRD33B, ANKRD37, ANTXR1, AP1S2, AP2A1, AP3B1, APBA1, APOBEC3G, APRT, APTX, ARHGAP42, ARHGEF2, ARID3A, ARL17A, ARL4A, ARMH3, ARNT2, ARPC1B, ARPC5L, ASIC4, ASNS, ASPH, ATAD3A, ATAD5, ATF3, ATF7IP, ATG16L1, ATP11C, ATP13A3, ATP1A1, ATP1B1, ATP2A1, ATP5MG, ATP5MJ, ATP5PO, ATP6AP2, ATP6V0A1, ATP6V0B, ATP6V1B2, ATP6V1D, ATP6V1G1, ATP7A, ATP8A1, AURKA, AURKB, AXIN1, B2M, B4GALT5, BACE2, BAX, BBX, BCKDHA, BCL10, BCS1L, BET1, BET1L, BIRC2, BLOC1S5, BLOC1S6, BLVRB, BMP1, BNIP1, BNIP2, BPTF, BRCA2, BRF1, BTBD7, BTG1, BTG3, BUB1B, BUB3, BUD23, C1QTNF6, C2CD5, C5orf22, C6orf62, C8orf76, CA12, CAB39, CACNB4, CALML4, CAP1, CAPG, CASP4, CAT, CAVIN1, CBR4, CBX1, CBX3, CCAR1, CCDC51, CCNA2, CCNB1, CCNB1IP1, CCND1, CCND3, CCNE2, CCT2, CCT4, CCT5, CD46, CD47, CDC25B, CDC40, CDC42BPB, CDC42EP3, CDC6, CDCA8, CDH13, CDK1, CDK16, CDK2, CDK8, CDKN1A, CDKN3, CDS1, CEBPB, CEBPG, CELSR3, CENPH, CENPI, CEP164, CEP70, CERS6, CFLAR, CGREF1, CHAF1A, CHD2, CHEK1, CHMP5, CHMP7, CHN2, CHPT1, CHRM1, CHRM3, CHST12, CHST6, CIAO1, CIP2A, CIRSR, CLASP2, CLDN11, CLOCK, CMPK2, CNTN1, COA7, COG8, COL3A1, COX7A2, CPEB4, CPNE3, CPT1B, CPXM1, CRADD, CREBZF, CROT, CRTAP, CSAD, CSNK1E, CSRP2, CST3, CSTB, CTBP2, CTNNA1, CTSA, CTSC, CTSH, CUL3, CXCR4, CXXC5, CYBRD1, CYCS, CZIB, DBF4, DBN1, DCBLD2, DCK, DCPH1, DCTD, DCTN1, DDR2, DDX10, DDX21, DDX28, DDX41, DDX6, DENND2D, DENND5A, DFFA, DGCR2, DGKA, DGKE, DHX38, DISP1, DLGAP5, DNAJC3, DNAJC6, DNPH1, DPM3, DPYSL2, DRAP1, DSC2, DSE, DST, DUSP3, DUSP5, DUT, DYRK1B, E2F6, E2F8, ECT2, EDC4, EEF1D, EEIG1, EFHD1, EFNB1, EGR1, EHD1, EIF1B, EIF3F, EIF4A1, EIF4A2, EIF5A, ELAC2, ELAVL1, ELOA, ELOB, ELOVL2, EMC7, EML4, EMP2, ENO1, ENPP2, EPS8, ERBB3, ERCC6L2, EVA1B, EXOC7, EXOSC7, EYA3, FAM131A, FAM43B, FAM78A, FANCA, FBN1, FBN2, FBXO3, FECH, FERRY3, FEZ1, FGFR1OP2, FGFR3, FHIT, FIBP, FKBP10, FLAD1, FLNA, FLRT3, FMN1, FMO5, FOS, FOSB, FOXC1, FOXD3, FOXK2, FOXO1, FRMD6, FXR1, FXYD3, FYN, FZD4, GAA, GAB2, GABARAP, GABBR1, GAD1, GADD45G, GALK1, GAR1, GATAD2A, GBA1, GBP1, GCLM, GCNT2, GDAP1, GDF1, GDNF, GEMIN6, GFM1, GFOD2, GINS1, GINS4, GIPC1, GLA, GLIPR1L2, GLIS3, GLMN, GLMP, GM2A, GMPR, GNAQ, GNAZ, GNG11, GNG12, GNPAT, GOLGB1, GOSR1, GPC1, GPM6B, GPR160, GPX1, GPX3, GPX4, GRAMD2A, GRB2, GRK3, GSK3B, GSTO1, GTF2B, GTF2H1, GTF3C2, GYG2, H2AC8, H2AX, H2AZ1, H2BC11, H3-3B, H3C11, H3C2, H4C13, HACD1, HAGH, HAPLN1, HAUS2, HAUS7, HCCS, HDAC1, HEG1, HERC5, HES4, HES6, HEXIM1, HGS, HIBCH, HIF1A, HIP1, HIPK2, HK2, HLA-B, HLA-DPB1, HMGCL, HMGN5, HMMR, HNRNPLL, HNRNPU, HOMER1, HOXA10, HOXB13, HRAS, HSBP1, HSD17B7, HSPA4L, HSPA9, HSPE1, ICA1, ID2, IFI16, IFIT2, IFIT3, IFT172, IFT25, IFT46, IGFBP2, IL6R, IL7R, ILDR2, IMP4, IMPDH1, INTU, IREB2, IRS2, ISCA2, ISG15, ISG20, ISG20L2, ITGB1, ITGB3, ITGB5, ITSN1, IVNS1ABP, JAG1, JMY, JUN, JUP, KANK1, KAT6A, KCTD10, KCTD3, KCTD5, KDELR2, KDELR3, KDSR, KIF11, KIF1B, KIF22, KIF4B, KIZ, KLF10, KLF3, KLF5, KLF9, KLHL22, KLHL9, KPNB1, KPTN, KREMEN1, LAMB2, LAMC3, LAMP2, LAPTM4A, LAPTM5, LARGE1, LARP4B, LARP7, LARS2, LATS1, LCP1, LDB1, LDLR, LDLRAD4, LDLRAP1, LEF1, LEPROT, LGI2, LHFPL2, LIG4, LIMA1, LIMK1, LIMS2, LMAN2L, LMTK1, LNPK, LPAR1, LPCAT4, LPGAT1, LPP, LRP1, LRPAP1, LSM14B, LTN1, LUM, MACF1, MAFF, MAGEH1, MAP2K1, MAP2K4, MAP3K1, MAP3K10, MAP3K11, MAP3K13, MAP3K14, MAP3K20, MAP3K3, MAPK12, MAPK9, MAPKAP1, MAPKAPK3, MAPRE1, MARCKSL1, MARK2, MAVS, MBD1, MCCC1, MCM10, MCM3, MCM4, MCM7, MCRIP1, MDH1, MEAF6, MED18, MED20, MED24, MELTF, METTL18, METTL3, MIA3, MIER3, MIF, MIS12, MKNK1, MLANA, MLLT3, MMD, MMP14, MMS19, MPDU1, MR1, MRPL35, MRPL4, MRPL9, MSH6, MSRB2, MTF2, MTHFD1, MTMR3, MTMR9, MTSS1, MYC, MYCBP2, MYD88, MYOM1, N4BP2L2, NAA30, NAB2, NAV3, NBPF10, NCAPG, NCAPH, NCK1, NDEL1, NDUFS1, NDUFS2, NEDD4, NEDD8, NELFE, NENF, NFIX, NID1, NIN, NIP7, NIT2, NLGN1, NMI, NOD2, NOG, NOL8, NOLC1, NOMO1, NPAT, NPR2, NQO1, NRAS, NRCAM, NRDC, NRF1, NRG2, NRP1, NSMAF, NTS, NUCB1, NUCKS1, NUF2, NUMA1, NUMB, NUP88, NUPR1, NUSAP1, OAT, OGDH, OGFR, OGT, OPHN1, OPN3, ORC6, OSR2, OXSR1, P2RY1, P4HA1, P4HB, PAICS, PAK1, PALD1, PALLD, PAM, PAQR8, PARD6B, PARP4, PAX6, PAXIP1, PBX3, PCDHB15, PCK2, PCSK7, PCYT1A, PDCD5, PDCD6IP, PDGFRA, PDIA5, PDIA6, PDK4, PDLIM1, PDLIM4, PEX1, PEX13, PEX16, PFDN1, PGK1, PGM2L1, PGS1, PHACTR2, PHF12, PHF5A, PHKA2, PHLDA2, PIERCE1, PIK3IP1, PIK3R3, PIN4, PJA1, PKD2, PKDCC, PKIA, PKN2, PLA2G4A, PLAAT3, PLAAT4, PLAUR, PLCB4, PLD1, PLK2, PLK3, PLPP1, PLSCR1, PLTP, PLXND1, PMM2, PNN, POLA2, POLD4, POLG2, POLR1B, POLR2B, POLR3E, PON2, POP4, PPARD, PPAT, PPFIA1, PPIC, PPM1D, PPP2CB, PPP2R1A, PPP2R2C, PPP2R5C, PRC1, PRCP, PRDX3, PREB, PRIM2, PRKACB, PRKAR2A, PRMT5, PRNP, PROCR, PROM1, PRPF31, PRPF6, PRRG1, PSEN1, PSIP1, PSMA3, PSMA5, PSMB3, PSMB5, PSMB8, PSMD11, PSMD4, PSRC1, PTDSS1, PTK2B, PTP4A1, PTP4A2, PTPRD, PTPRE, PUF60, PXN, QKI, QPRT, RAB11FIP5, RAB35, RAB3IL1, RAB6B, RABGAP1, RAC1, RAD51, RAD54L, RAE1, RALBP1, RALGPS1, RAMP1, RAMP2, RAN, RANBP1, RAPH1, RARB, RASA3, RASD1, RBBP8, RBM33, RBM39, RBMXL1, RCC1, RCCD1, RCHY1, RECQL, RECQL5, REL, RELA, RERG, REST, REXO2, RFC4, RFC5, RFK, RGS16, RGS2, RHOBTB1, RHOC, RHOU, RICTOR, RIOX2, RIPK2, RMDN2, RNASE1, RNF149, RNF170, RNF19A, RNF20, RNFT2, ROBO2, ROCK2, RPA1, RPA3, RPE, RPL10, RPL27, RPL29, RPL30, RPL34, RPL6, RPLP1, RPS18, RPS20, RPS25, RPS26, RPS27A, RPS3A, RPS6KA1, RPS6KA3, RPS6KA5, RPS9, RRAGD, RRM1, RRP7A, RWDD2B, S100A10, S100A13, S1PR2, SASH1, SAV1, SCD, SCG5, SCML1, SCPEP1, SCRG1, SCRN1, SDC1, SDF2, SEC14L2, SEC61A2, SEC61B, SEC61G, SELENOI, SELENOS, SELENOW, SEMA3C, SEMA4C, SENP5, SERGEF, SERPINF1, SERTAD3, SF3A1, SF3A2, SFI1, SGCB, SGMS1, SH3BP4, SH3KBP1, SH3PXD2A, SHMT2, SHOC2, SIPA1L2, SKIL, SKP1, SLAIN2, SLC12A2, SLC12A4, SLC16A3, SLC1A5, SLC22A5, SLC25A1, SLC25A10, SLC25A37, SLC25A44, SLC25A5, SLC2A1, SLC35D2, SLC43A1, SLC7A3, SLC9A1, SLC9A5, SLIT2, SLX4, SMAD7, SMARCD3, SMG5, SMG8, SMIM12, SMPD2, SNAP23, SNPH, SNRPA, SNRPD1, SNX14, SOD1, SOD3, SON, SORBS2, SP4, SPG21, SRA1, SRD5A1, SRPK2, SRPRA, SRR, SRRD, ST7, STAT1, STEAP1, STK35, STK36, STK39, STON1, STX8, STXBP2, STYX, SUB1, SULT1A1, SUMO3, SUPT20H, SUPT4H1, SYCE2, SYNGR2, TAF3, TAOK2, TARBP2, TBC1D13, TBC1D30, TBC1D8B, TBK1, TBL3, TCEA1, TCF19, TCF7, TCF7L2, TEP1, TFRC, TGFA, TGFB2, THBS1, THBS2, THBS4, TIAL1, TIMM9, TIMP1, TLCD1, TLR2, TM4SF1, TM9SF3, TMBIM6, TMED9, TMEM135, TMEM141, TMEM147, TMEM161A, TMEM168, TMEM177, TMEM185A, TMEM65, TMPO, TMSB10, TNFRSF10B, TNFRSF14, TNK2, TOB1, TOM1L2, TOP2A, TP53, TP53BP2, TP53I3, TPD52, TPI1, TRAF3IP2, TRAM1, TRIAP1, TRIB2, TRIB3, TRIM28, TRIM47, TSEN2, TSFM, TSKU, TSPO, TTC39C, TTI2, TUBB2A, TUSC3, TVP23B, TXNL4A, TXNRD1, TYMS, TYR, UBA52, UBE2A, UBE2B, UBE2D3, UBE2N, UBE2QL1, UBE2S, UBE3A, UBE3C, UBE4B, UBOX5, UBR5, UBXN1, UHRF1, UPF1, UPF2, UPP1, UQCRB, UQCRQ, UROD, USP2, USP25, VAMP2, VARS1, VASH1, VASP, VIM, VWF, WARS1, WDR74, WFS1, WIPI1, WNT3, WWC1, XAB2, XPNPEP1, XPOT, XRCC6, XRN2, YEATS4, YKT6, YWHAZ, ZBTB14, ZC3H12A, ZC3HAV1L, ZCCHC24, ZFP36L2, ZKSCAN5, ZMYND10, ZNF101, ZNF136, ZNF141, ZNF155, ZNF202, ZNF274, ZNF281, ZNF282, ZNF324B, ZNF358, ZNF544, ZNF546, ZNF585A, ZNF787, ZNF83, ZRSR2, ZWINT
